Paper: PMC10245438
Gene lists read by software from the paper's tables and supplementary files (Rummagene). Names were converted to human gene symbols, whatever the organism studied; row order is not kept.

Column: 13024_2023_620_MOESM2_ESM.docx-2-Gene_name
Caption: Megaprimer PCR-based mutagenesis [39] was applied to create single-point (W34A) and four-point (R38A/E45A/E49A/R**1**)  Supplementary Material 2
Genes (31): ACTB CCT6A CD44 CDH2 CLU CTSB DCX FABP7 GAPDH GLUL HNRNPAB LDHB MAP2 MAPT NCAM1 NEFL NEFM NES NPC2 PARK7 PAX6 PFN1 PPIA PSMD7 S100B STMN1 SYN1 TPI1 TTR TUBB3 VIM

Column: 13024_2023_620_MOESM2_ESM.docx-3-Supplementary_Table_5_Transitions_list_of_monitored_unique_peptides_of_analyzed_proteins_1
Caption: Megaprimer PCR-based mutagenesis [39] was applied to create single-point (W34A) and four-point (R38A/E45A/E49A/R**1**)  Supplementary Material 2
Genes (7): CLU GAPDH MAP2 MAPT NCAM1 NEFM NPC2
